Source: Rummagene, which extracts columns of genes from supplementary tables. Genes are given as human symbols even where the study used another organism, and not in the table's order.

Genes (5): CD163, CD163L1, MRC1, FOLR2, HES1
Column: Datasheet1.pdf-2-Gene_name

Paper: PMC11347785
